Paper: PMC4512221
Source: Rummagene, which extracts columns of genes from supplementary tables. Genes are given as human symbols even where the study used another organism, and not in the table's order.

Column: db141730.nxml--Nearest_gene
Caption: within the HLA class II region for all autoantibodies, but considerable heterogeneity was observed (**Table 4**)  The most associated SNPs within the MHC region on 6p21 for each autoantibodyHLA-DQA1HLA-DRB1HLA-DPA1DR3DR4HLA-AHLA-DQB1MICAHLA-DQA2
Genes (8): HLA-DQA2 HLA-A HLA-DQB1 MICA HLA-DPA1 TNFRSF25 HLA-DRB1 HLA-DQA1
